Source: Rummagene, which extracts columns of genes from supplementary tables. Genes are given as human symbols even where the study used another organism, and not in the table's order.

Genes (2015): A4GNT, AAK1, AAMP, ABCA7, ABCB9, ABCG1, ABHD10, ABHD14A, ABHD14B, ABHD16B, ABL1, ABRAXAS2, ACKR1, ACOT8, ACP5, ACSL5, ACSM6, ACSS2, ACTA1, ACTC1, ACTR1A, ACTRT3, ACY3, ACYP1, ADAM19, ADAM2, ADAM23, ADAMTS14, ADAMTS17, ADGRV1, ADH1B, ADHFE1, ADORA1, ADORA3, ADPGK, ADRB1, ADSS2, ADTRP, AFG2B, AGL, AGPAT1, AGTR1, AGXT, AGXT2, AIDA, AIFM1, AK2, AKAP13, AKAP14, AKAP3, AKAP4, AKAP6, AKAP8L, AKIP1, AKR1B10, ALDH2, ALDH4A1, ALDH7A1, ALG1, ALG10, ALG8, ALKBH3, ALKBH5, ALPK3, AMBN, AMD1, AMPD3, AMT, ANAPC15, ANG, ANGPTL6, ANGPTL7, ANKHD1, ANKHD1-EIF4EBP3, ANKRD35, ANKRD45, ANKRD7, ANKZF1, ANO10, ANOS1, ANP32A, ANP32E, ANXA4, AP3M2, APBA2, APBB3, APIP, APLP2, APOA2, APOBR, APOM, APPL1, APTX, AR, ARAP1, ARFGEF2, ARFGEF3, ARG1, ARHGAP24, ARHGAP6, ARHGDIA, ARL16, ARL17A, ARL3, ARL4A, ARMCX4, ARPC2, ARR3, ARSD, ARSF, ARSG, ARSJ, ARSK, ART3, ARVCF, ASB11, ASB12, ASCC2, ASCL1, ASCL4, ASIC2, ASPH, ASPM, ASPSCR1, ASTN2, ATF7, ATF7IP2, ATG14, ATM, ATP11B, ATP13A4, ATP2B4, ATP5F1B, ATP6AP1, ATP6V0D2, ATP9A, ATPAF1, ATRAID, AUP1, AWAT2, B3GALNT1, B3GALT5, B3GNT6, B3GNT8, B4GALNT1, BACH2, BAG6, BANF2, BATF, BATF3, BBS1, BBX, BCAS1, BCAS3, BCAT1, BCL2L1, BCL6, BCL7C, BCS1L, BDNF, BHLHE41, BIN2, BMF, BMP1, BMP10, BMP3, BMP4, BMP8A, BMS1, BNIPL, BOLA2, BOLA2B, BPGM, BPI, BPIFB2, BPNT2, BROX, BSPRY, BTBD7, BTD, BTF3L4, BTNL9, BUB1, BZW2, C12orf60, C15orf40, C1QL2, C1QTNF2, C1QTNF3, C1orf141, C1orf146, C1orf35, C2CD4B, C6, C7orf25, C7orf33, C8B, C9, C9orf153, CA1, CA6, CA8, CABP5, CABYR, CACNA1A, CACNA1B, CACNB4, CACNG1, CACNG2, CAD, CALHM2, CAMK1G, CAMKMT, CAND1, CAPN13, CAPN3, CAPN5, CAPN9, CAPRIN1, CAPSL, CAPZB, CARD14, CARD8, CARS1, CASK, CATSPER2, CATSPERG, CAV3, CBFB, CBLL2, CBX5, CBY2, CCDC14, CCDC27, CCDC28A, CCDC3, CCDC43, CCDC68, CCDC73, CCER1, CCL11, CCL14, CCL15, CCL16, CCL28, CCL3, CCL4, CCL4L2, CCN5, CCNB2, CCR5, CCR9, CCT3, CCT8L2, CCZ1B, CD180, CD300E, CD300LB, CD38, CD46, CD48, CD68, CD69, CD8A, CDC25C, CDC37L1, CDCA3, CDH12, CDH16, CDH20, CDH26, CDHR5, CDIN1, CDK19, CDK4, CDKN1A, CDKN3, CDRT4, CDV3, CDX1, CEACAM3, CEACAM6, CEACAM7, CELA3B, CELF3, CENPA, CEP135, CEP290, CEP44, CERK, CES1, CFAP141, CFAP20, CFAP263, CFAP52, CFC1, CFL1, CHAF1A, CHAF1B, CHI3L1, CHIA, CHMP4C, CHRM5, CHRNA1, CHRNB2, CHRNE, CHST15, CHST2, CHST7, CHST8, CIAO1, CIAPIN1, CIDEB, CKAP2, CKAP4, CLCA2, CLCN1, CLCN6, CLDN11, CLDN12, CLDN18, CLDND1, CLEC4F, CLEC4M, CLIC1, CLIC2, CLN3, CLN8, CLSTN2, CMA1, CMAS, CMSS1, CMTM5, CNBD1, CNDP1, CNNM4, CNOT3, CNOT6L, CNOT9, CNTD1, CNTF, CNTN1, CNTNAP2, COL10A1, COL22A1, COL4A5, COL4A6, COLGALT2, COMMD9, COMTD1, COPA, COPZ1, COPZ2, COQ9, COX6B1, COX6C, COXFA4L2, CP, CPA2, CPA3, CPNE1, CPNE8, CR1, CRB1, CREB3, CREB3L4, CREG1, CRYGB, CRYZL1, CSAG2, CSF2RB, CSGALNACT1, CSH1, CSH2, CSNK2B, CST6, CST9, CT45A1, CT55, CTDP1, CTF1, CTSK, CXCL14, CXCL3, CYB561D1, CYFIP1, CYP26C1, CYP2C18, CYP3A43, DAB1, DACH1, DACT1, DAPK2, DAW1, DCAF7, DCAF8, DCAKD, DCD, DCHS1, DCLK2, DCLRE1A, DCTD, DCTN4, DDI1, DDR2, DDX17, DDX3X, DEFA1, DEFA3, DEFB104A, DEFB109B, DEFB115, DEFB121, DEFB127, DEFB136, DENND2B, DES, DGKI, DHCR7, DHX8, DIABLO, DIO1, DIRAS3, DKK4, DLG2, DLGAP2, DLGAP5, DLK1, DMAC2L, DMBT1, DMC1, DMD, DNAH5, DNAI3, DNAI7, DNAJB14, DNAJB5, DNAJC13, DNAJC19, DNAL4, DNASE2B, DNM2, DOCK1, DOCK4, DOCK8, DOK2, DOK5, DOP1B, DQX1, DRC2, DSCAM, DSTYK, DTNB, DTX3L, DUSP10, DUSP12, DUSP21, DUSP23, DUSP29, DXO, DYNLL2, DYNLRB2, DYNLT1, DZIP1L, E2F1, ECE2, ECH1, ECHDC1, ECM1, ECRG4, EDA, EDDM3A, EDF1, EDN1, EDN3, EEF2KMT, EFCAB3, EFNA1, EGR4, EHBP1, EHD1, EHF, EID1, EID2, EIF2A, EIF2AK3, EIF4A1, EIF4EBP3, ELAVL2, ELK4, ELMO1, ELMO2, ELSPBP1, EMB, EMC7, EMID1, EMILIN2, EMSY, ENPEP, ENSA, EPHA7, EPM2AIP1, EPPIN, ERAP1, ERGIC3, ERICH6, ERMAP, ERV3-1, ESF1, ESM1, ESRRG, ETAA1, ETFDH, ETV1, EVA1C, EVI5L, EXO1, EXOC6, EXOC8, F11R, F13A1, FAAP24, FABP5, FABP7, FAH, FAHD1, FAM110B, FAM110D, FAM111B, FAM120AOS, FAM131C, FAM135A, FAM135B, FAM153A, FAM177A1, FAM181A, FAM217B, FAM47B, FAM53B, FAM90A1, FAM9B, FANCM, FAR1, FAT2, FBLN5, FBXL22, FBXO16, FBXO32, FBXO40, FBXO8, FBXW10, FBXW7, FCER1A, FCGR1A, FCGR2A, FCN1, FCN2, FCRL2, FCRL3, FER1L6, FGF6, FGFR1OP2, FHIT, FHL3, FICD, FIRRM, FKBP14, FKBP3, FKBP8, FLACC1, FLAD1, FLNC, FLVCR1, FMNL3, FMO3, FMO4, FOS, FOXA1, FOXD4, FOXE1, FOXO3, FOXR2, FPR2, FREM2, FRMD5, FRMPD2, FRRS1L, FSIP1, FUT9, FYN, FZD2, FZD3, G2E3, G3BP1, G6PC1, GAB3, GABBR2, GABRA1, GABRB3, GABRG3, GALK2, GALNT16, GALNT17, GARIN3, GARNL3, GARRE1, GAS7, GATD3, GBF1, GCLC, GCNT4, GDA, GDAP1L1, GEMIN4, GFER, GFI1B, GGA3, GGT7, GH2, GHR, GIMAP6, GIMAP7, GIMAP8, GIP, GJA5, GJA8, GJD2, GJD4, GKAP1, GLI2, GLRA3, GLT1D1, GLUL, GMCL1, GNG2, GNPNAT1, GOLPH3L, GON7, GPA33, GPANK1, GPATCH2, GPHB5, GPM6A, GPR108, GPR12, GPR150, GPR158, GPR19, GPR37, GPR45, GPR55, GPR87, GPRC5A, GPRC5B, GPSM3, GPT2, GPX2, GPX3, GRAP, GRB14, GRB2, GREB1, GREB1L, GRIN3A, GRK3, GSDMB, GSPT2, GSTA1, GTPBP1, GTSF1L, GYPA, GYPC, GYPE, H2AC1, H2AJ, H2AZ2, H2BC1, H3C11, H4C13, H4C14, H4C15, H4C16, H4C3, HABP4, HACD2, HACD4, HACL1, HADH, HADHA, HADHB, HAGH, HAL, HAO1, HBEGF, HBP1, HDGFL1, HEATR9, HELB, HEMK2, HERPUD1, HEYL, HFM1, HGD, HGS, HINT1, HLA-A, HLA-DPA1, HLA-DPB1, HLA-DQB2, HLA-DRB5, HLA-G, HLTF, HMGB4, HMGCS2, HMGN1, HMX1, HNF1B, HNMT, HNRNPA1, HNRNPAB, HNRNPC, HNRNPK, HNRNPL, HNRNPUL1, HORMAD1, HOXA2, HOXB3, HOXB9, HOXC8, HPS4, HRH2, HSD11B1, HSD17B10, HSD17B7, HSD3B1, HSPA5, HSPBAP1, HSPG2, HTR2A, HTR4, HTRA2, HYAL1, HYCC1, HYDIN, ICOS, IDS, IFI44L, IFITM1, IFT20, IFT56, IFT80, IFT81, IFTAP, IGFLR1, IGSF1, IGSF22, IGSF3, IKBKE, IKZF2, IL18, IL19, IL1A, IL1R1, IL1RAPL1, IL1RAPL2, IL20, IL22RA2, IL25, IL36B, IL36G, IL37, IL38, IL4R, IL9R, ILKAP, INCA1, INPP5A, INTS13, INTS4, INTS7, IP6K1, IRF6, IRS4, IRX5, ISX, ISYNA1, ITFG2, ITGA4, ITGB3, ITIH5, ITIH6, ITSN1, ITSN2, IVNS1ABP, IWS1, JOSD1, JPH1, JPH2, JPT1, JTB, JUP, KAT7, KATNAL2, KBTBD12, KCNA3, KCNA4, KCNA6, KCNAB1, KCNC2, KCNC4, KCNE2, KCNE5, KCNJ6, KCNJ8, KCNK5, KCNK6, KCNMB2, KCTD10, KHDRBS3, KHNYN, KHSRP, KIAA0930, KIAA1549L, KIF12, KIF22, KIF25, KIF2B, KIF4A, KIFAP3, KIR2DS4, KIRREL1, KLF13, KLF17, KLF5, KLF8, KLF9, KLHDC3, KLHDC8A, KLHL5, KLK1, KLK14, KLK8, KLRC1, KLRC3, KMT5C, KPNA1, KPNA4, KRABD4, KRT1, KRT23, KRT3, KRT32, KRT34, KRT36, KRT38, KRT4, KRT82, KRTAP10-11, KRTAP10-5, KRTAP12-3, KRTAP12-4, KRTAP19-4, KRTAP19-5, KRTAP19-7, KRTAP2-4, KRTAP23-1, KRTAP4-11, KRTAP8-1, KRTAP9-2, L1CAM, L2HGDH, LAIR1, LAIR2, LAMA3, LAMB3, LAMC2, LAMP5, LAMTOR2, LAPTM4B, LATS1, LAX1, LAYN, LBR, LCE1E, LCE2A, LCN15, LCP1, LDLRAD4, LECT2, LEMD1, LENG9, LGALS3, LGALS9, LGI1, LGI3, LGMN, LGR4, LHB, LHCGR, LHPP, LHX8, LILRA1, LILRB1, LIMS3, LIN37, LIX1L, LMBR1L, LMO3, LMTK2, LNPK, LPA, LPAR3, LRFN5, LRPAP1, LRRC15, LRRC2, LRRC28, LRRC37B, LRRC51, LRRC8B, LRRC8D, LRRCC1, LRSAM1, LSG1, LTAP1, LTB4R, LTN1, LTO1, LY6G5B, LY6K, LY86, LYLDT1, LYPLA1, LYSMD2, LYST, MAB21L1, MACO1, MAD2L2, MAGEA2, MAGEB10, MAGI3, MAMDC2, MAMLD1, MANBAL, MANEAL, MAOB, MAP1LC3C, MAP3K11, MAP3K12, MAP3K15, MAP6D1, MAPK1IP1L, MAPK8IP2, MARCHF9, MAS1, MAS1L, MAT2A, MATN1, MAX, MBD3L2, MBIP, MBNL1, MBTD1, MC3R, MC5R, MCEMP1, MEA1, MECP2, MED15, MED19, MED21, MED30, MED7, MEIS1, MEOX1, METTL18, METTL4, METTL9, MFAP3L, MGAM, MGAT2, MGLL, MGP, MINDY1, MITF, MLANA, MLH1, MMP20, MNDA, MOB4, MOG, MORC2, MOV10, MPP1, MPP4, MPZ, MPZL1, MRFAP1, MRFAP1L1, MROH8, MRPL14, MRPL15, MRPL33, MRPL37, MRPL46, MRPL49, MRPL55, MRPL9, MRPS11, MRPS12, MRPS23, MRPS5, MRPS7, MRTFA, MS4A1, MS4A2, MS4A4A, MS4A6A, MS4A6E, MS4A7, MSH5, MSI2, MSRA, MST1R, MTCH1, MTF2, MTFR1, MTHFR, MTHFS, MTMR1, MTMR3, MTMR7, MTOR, MTRF1L, MTRR, MTTP, MUC13, MUS81, MUTYH, MX1, MYG1, MYH3, MYL11, MYLK, MYNN, MYO1A, MYO1B, MYO1D, MYO5A, MYOCD, MYOG, MYOT, MYOZ2, MYT1L, NADSYN1, NAGLU, NAIF1, NAIP, NAP1L2, NAPEPLD, NAV1, NBR1, NCK1, NCKIPSD, NCSTN, NDUFA3, NDUFA9, NDUFB8, NECAB1, NEK6, NELFE, NELL1, NES, NEUROD2, NFASC, NFE2L1, NFKBIE, NGF, NHLH1, NHLRC2, NINJ2, NIPAL3, NIPSNAP1, NIPSNAP3A, NKX3-2, NLGN3, NLK, NLRP12, NMNAT2, NMT1, NMU, NOAZFP, NOCT, NOMO1, NOMO2, NOS2, NOVA1, NOXO1, NPAT, NPB, NPLOC4, NPR2, NPR3, NR0B1, NR1H4, NR1I2, NR2C2, NR4A3, NRG1, NRG3, NRN1L, NSG1, NSMCE1, NSRP1, NSUN3, NT5C1B, NTSR2, NUBP2, NUDT9, NUFIP2, NUMA1, NUMB, NUP210, NXPH2, OAZ3, OFD1, OIT3, OLFM4, OLFML3, OMA1, OPHN1, OPN5, OPRD1, OR10A2, OR10A3, OR10A4, OR10G2, OR10H1, OR10P1, OR10T2, OR10V1, OR11H1, OR11H12, OR12D3, OR13C2, OR13C5, OR13C9, OR13G1, OR13J1, OR14I1, OR14K1, OR1B1, OR1D2, OR1F1, OR1L1, OR1N1, OR1S1, OR2A12, OR2A14, OR2A5, OR2A7, OR2AG1, OR2F2, OR2G3, OR2L3, OR2M2, OR2T10, OR2T27, OR2T3, OR2T33, OR2T6, OR2W1, OR4A47, OR4B1, OR4C12, OR4C16, OR4C46, OR4C6, OR4D10, OR4F21, OR4F3, OR4F5, OR4K17, OR4K5, OR4L1, OR4M1, OR4S1, OR51A2, OR51B4, OR51M1, OR51T1, OR52E2, OR52E4, OR5AK2, OR5AN1, OR5AU1, OR5B17, OR5B21, OR5B3, OR5C1, OR5D14, OR5H15, OR5M10, OR5M11, OR5M3, OR5M8, OR5P3, OR6B1, OR6C65, OR6S1, OR7A5, OR8B4, OR8U1, OR8U8, OR9I1, ORMDL2, ORMDL3, OSBP, OSBPL2, OSCAR, OSCP1, OTUB2, OTUD5, OTUD7A, OTULINL, OTX2, OVOL1, OXA1L, OXER1, OXR1, P2RY10, P2RY14, P2RY6, PACRG, PACSIN2, PACSIN3, PADI2, PAEP, PAGE3, PAIP2, PAK1, PAK5, PAQR3, PARD6B, PARP2, PARP6, PARP8, PARP9, PARVG, PAX2, PAX4, PAX6, PAX9, PBX3, PBXIP1, PC, PCDHA13, PCDHB10, PCDHB11, PCDHB6, PCDHGA10, PCDHGA11, PCDHGB6, PCDHGC3, PCDHGC4, PCDHGC5, PCF11, PCGF2, PCLAF, PCNX1, PCNX3, PDCD2L, PDCD4, PDE1A, PDE4D, PDE4DIP, PDHA2, PDHX, PDIA5, PDIA6, PDILT, PDYN, PDZD2, PDZD7, PECR, PEX5, PFDN1, PGA5, PGAM4, PGAP4, PGBD4, PGBD5, PGK2, PGLYRP1, PHACTR1, PHAX, PHEX, PHF14, PHF6, PHOSPHO2, PHOX2A, PHTF2, PI3, PIGT, PIP4K2A, PIP4P1, PIP5K1A, PITPNM2, PITX2, PITX3, PIWIL2, PKD1L1, PKP1, PKP2, PLA2G12B, PLA2G1B, PLA2G2D, PLA2G5, PLAT, PLD3, PLD5, PLEKHA6, PLEKHA8, PLEKHG3, PLEKHH1, PLEKHH2, PLG, PLGLB1, PLGLB2, PLPP3, PLPP4, PLS1, PLXNA4, PMAIP1, PMP22, PNKD, PNLIPRP1, PNMA1, PNMA6A, PODN, POLDIP2, POP4, POTEA, POTEB, POU1F1, POU2AF1, PPAN, PPBP, PPDPFL, PPFIA4, PPFIBP1, PPIAL4A, PPIF, PPM1A, PPM1B, PPM1K, PPP1R17, PPP1R3D, PPP2R2D, PPP2R5A, PPP3CB, PPP3R2, PRAMEF2, PRAP1, PRCC, PRDM13, PRDM7, PREPL, PREX1, PRG2, PRH1, PRICKLE2, PRKACA, PRKACG, PRKAG3, PRKAR2A, PRKCH, PRKD1, PRMT2, PROKR1, PRPF19, PRPF38B, PRPS2, PRR5, PRRG3, PRRT3, PRUNE1, PRX, PSKH1, PSMA3, PSMA6, PSMB3, PSMC4, PSMC5, PSMD3, PSME3IP1, PTAFR, PTGER2, PTGER4, PTGR2, PTMA, PTPN18, PTPN20, PTPRO, PTTG2, PWP1, PXDC1, PXDNL, PXMP4, PXYLP1, QNG1, R3HDM1, RAB11B, RAB11FIP2, RAB33A, RAB5B, RAB6C, RABGAP1L, RABGGTA, RABIF, RAD18, RAD51C, RAD54L2, RAI14, RANBP10, RANBP6, RAP2B, RASAL2, RASGRF2, RASSF2, RASSF8, RBBP6, RBFA, RBM15, RBM19, RBM4, RBMS3, RBMX, RBP1, RBP2, RBP3, REEP1, REG1B, REG4, RETNLB, REXO1, RFPL3, RFT1, RFX1, RFX4, RFX6, RFX7, RGCC, RGS10, RGS12, RGS17, RGS20, RGS3, RGS4, RHOBTB3, RHOD, RHOH, RHOJ, RHOU, RIBC1, RIOX1, RMDN2, RMI1, RMP64, RNASE10, RNASE2, RNASE3, RNASE4, RNF14, RNF175, RNF20, RNF5, RNF6, ROMO1, ROPN1B, RORA, RP1, RP9, RPA4, RPL36AL, RPL41, RPP25L, RPRM, RPS6KA5, RPS9, RPUSD3, RSPH3, RSPH4A, RSPRY1, RTRAF, RUMY1, RUNX1T1, RUVBL1, RWDD2B, RWDD4, RXRG, RYK, RYR1, S100A10, S100A11, S100A8, S100P, SAFB, SAG, SAGE1, SALL4, SAMD15, SAP18, SAP30, SARM1, SARNP, SARS2, SASH3, SBDS, SCAI, SCAMP3, SCARA5, SCML4, SCN7A, SCO2, SCP2D1, SCT, SDF2L1, SDHA, SDHC, SDR9C7, SEC14L1, SEC14L3, SEC16B, SEC22A, SEC23IP, SEH1L, SELE, SELENOI, SEMA3A, SEMA4A, SENP2, SEPHS2, SEPTIN9, SERINC3, SERP1, SERPINA5, SERPING1, SETD6, SETMAR, SFPQ, SFTPA1, SFTPA2, SFTPC, SFXN2, SFXN3, SFXN5, SGK3, SGO1, SH2D3C, SH2D4A, SH2D4B, SH3BP4, SH3GL1, SHC4, SHISA5, SHLD2, SHMT2, SIGLEC9, SIL1, SIM1, SINHCAF, SIPA1L2, SIPA1L3, SIRPA, SIRPB1, SIRT5, SIX6, SKAP1, SKIC2, SKIC3, SLAMF6, SLC10A4, SLC13A4, SLC16A7, SLC18A1, SLC18A2, SLC1A3, SLC22A14, SLC23A2, SLC24A4, SLC25A12, SLC25A24, SLC25A25, SLC25A35, SLC26A7, SLC29A2, SLC2A2, SLC2A8, SLC2A9, SLC35A4, SLC35B1, SLC35D4, SLC39A1, SLC39A11, SLC41A1, SLC41A2, SLC43A3, SLC49A3, SLC49A4, SLC5A2, SLC5A6, SLC66A1, SLC6A1, SLC6A13, SLC6A14, SLC7A3, SLC9A6, SLC9A7, SLC9C1, SLCO2A1, SLFN5, SLX1B, SMC1A, SMC4, SMCP, SMIM3, SMN1, SMTN, SMYD4, SNTG2, SNX11, SNX16, SNX18, SNX2, SNX21, SOD3, SORBS1, SORBS2, SORCS1, SOS2, SOWAHC, SOX17, SOX5, SOX9, SP1, SP3, SP6, SPA17, SPAG7, SPATA17, SPATA19, SPATA6L, SPATC1L, SPATS2L, SPDYC, SPINT2, SPIRE1, SPN, SPOCK2, SPRED1, SPRR1B, SPRR2D, SPRR3, SPRTN, SPRY1, SPSB3, SPTAN1, SPTBN1, SPTBN2, SPTLC2, SPTSSB, SPTY2D1, SRGAP2, SRM, SRPRB, SRPX, SSNA1, SSX2, SSX3, SSX7, ST14, ST3GAL5, ST8SIA1, STARD13, STARD7, STEEP1, STIP1, STK38L, STK4, STOM, STPG1, STRIP2, STRN, STX17, STX8, SUCO, SUFU, SULT1A3, SULT1A4, SULT1C2, SULT1C3, SULT1E1, SUMF2, SUMO1, SUN5, SUPT4H1, SURF6, SWAP70, SWSAP1, SYNJ1, SYNPR, SYP, SYT12, SYT16, SYTL3, SYTL5, TAAR1, TACR3, TAF1C, TAGAP, TANGO2, TARBP2, TARS1, TARS2, TAS2R3, TAS2R38, TAS2R4, TAS2R40, TASL, TBC1D10B, TBCEL, TBX22, TBX3, TCEAL3, TCEAL9, TCERG1, TCF7L2, TCIM, TCN2, TDRD5, TDRKH, TEAD4, TEK, TEP1, TERT, TES, TEX101, TEX12, TEX13A, TEX14, TEX2, TF, TFAP2B, TFF3, THAP3, THBS4, THOC3, THSD4, THUMPD1, TIAM1, TICAM2, TIMM10, TIMM17A, TIPE3, TJP2, TKT, TLCD5, TLE1, TLE4, TLN1, TLN2, TLNRD1, TLR3, TM4SF1, TM4SF18, TM4SF5, TM7SF3, TMCC2, TMCO6, TMED7, TMED8, TMEM100, TMEM108, TMEM14C, TMEM184B, TMEM25, TMEM252, TMEM26, TMEM268, TMEM60, TMEM63B, TMEM64, TMX2, TMX4, TNFAIP1, TNFRSF19, TNFRSF8, TNFSF4, TNFSF8, TNKS2, TNNC2, TNR, TNRC6A, TNRC6B, TNS3, TOE1, TOMM34, TOMM40L, TOP2A, TOP3A, TOPBP1, TOR3A, TOX, TPO, TPP1, TPRA1, TPRG1, TPRG1L, TPRX1, TRAFD1, TRAIP, TRAPPC2, TREX1, TRHR, TRIM16, TRIM25, TRIM31, TRIM4, TRIM45, TRIM51, TRIM55, TRIP10, TRIP11, TRPC5, TSACC, TSC1, TSC22D3, TSHZ1, TSHZ3, TSNAXIP1, TSPAN10, TSPAN3, TSPYL5, TSSK4, TTBK2, TTC1, TTC23, TTLL2, TTPAL, TUB, TUBB4B, TWF1, TXNDC12, TXNDC16, TXNIP, TYRO3, TYW1, U2AF1L4, UBA2, UBAP2L, UBE2E3, UBE2J1, UBE3B, UBIAD1, UBQLN3, UBQLN4, UBR7, UCP2, UFSP2, UGGT1, UGP2, UGT1A3, UNC5D, UNC79, UPK1B, UPRT, UQCC2, USH2A, USO1, USP16, USP37, USP5, USP54, UTP11, UTP18, UTP20, UVRAG, VASH1, VGLL1, VN1R1, VOPP1, VPREB3, VPS36, VPS45, VSX2, VTI1A, VTN, WBP1, WBP11, WDFY4, WDR5B, WDR87, WDR89, WFDC2, WFDC5, WFDC6, WFDC9, WHRN, WIPF1, WIPI2, WNT2, WNT5A, WNT5B, WWC2, WWOX, XKR4, XPO7, XRN1, YBX1, YIF1A, YIF1B, YIPF1, YTHDC2, ZBED8L, ZBP1, ZBTB1, ZBTB10, ZBTB14, ZBTB20, ZBTB25, ZBTB43, ZBTB7B, ZBTB8A, ZC3H10, ZDHHC12, ZDHHC21, ZDHHC9, ZFAND2B, ZFHX3, ZFP28, ZHX2, ZIC1, ZIC4, ZMAT3, ZMAT4, ZNF106, ZNF117, ZNF141, ZNF142, ZNF165, ZNF182, ZNF208, ZNF226, ZNF229, ZNF236, ZNF277, ZNF281, ZNF282, ZNF317, ZNF335, ZNF358, ZNF365, ZNF384, ZNF395, ZNF398, ZNF41, ZNF410, ZNF418, ZNF431, ZNF439, ZNF449, ZNF485, ZNF513, ZNF530, ZNF536, ZNF540, ZNF550, ZNF564, ZNF567, ZNF582, ZNF587, ZNF593, ZNF595, ZNF597, ZNF609, ZNF613, ZNF639, ZNF648, ZNF655, ZNF674, ZNF678, ZNF679, ZNF680, ZNF681, ZNF691, ZNF695, ZNF70, ZNF709, ZNF71, ZNF718, ZNF763, ZNF8, ZNF92, ZNG1A, ZNG1B, ZNG1E, ZNHIT2, ZNRF2, ZP4, ZRANB3, ZSWIM1, ZSWIM3, ZSWIM4, ZYX
Column: pone.0036054.s007.xlsx-Sheet1-Unnamed_5
Caption: discovery ratio (FDR)≤0.2, we identified 2,299 unique promoters that showed significant PBX1 binding signals (**Table S1**)  Gene promoters with significant PBX1 binding identified by ChIP-chip. (XLSX)  Click here for additional data file

Genes (180): ABCG1, ABHD14A, ADSS2, AIFM1, ALG8, AP3M2, APLP2, APPL1, AR, ARHGDIA, ARL16, ARPC2, ARSD, ATP11B, ATP6AP1, ATP9A, BCL2L1, BCL6, BMF, BOLA2, BTF3L4, CAPZB, CD46, CDKN1A, CDRT4, CEP44, CERK, CHMP4C, CHST2, CIAO1, CMAS, CNOT3, CNTNAP2, COL4A5, COPA, CPNE1, CRYZL1, DACH1, DCAKD, DIABLO, DMAC2L, DMC1, DSTYK, DUSP12, DUSP23, DYNLT1, ECE2, EEF2KMT, EID2, EIF2A, EIF4A1, EMC7, EPM2AIP1, EVI5L, F11R, FABP5, FAM120AOS, FAM181A, FHL3, FOXA1, FOXO3, FYN, FZD2, GARRE1, GATD3, GNPNAT1, GON7, GPR37, GPT2, H2AJ, HABP4, HERPUD1, HGS, HNRNPAB, HNRNPUL1, HSPA5, IDS, IGSF3, IP6K1, IVNS1ABP, JOSD1, JTB, JUP, KHDRBS3, KLF13, KLF5, LAMC2, LAMTOR2, LGMN, LGR4, LHPP, LRSAM1, LYPLA1, MEOX1, MGAT2, MOB4, MRPL55, MRPS5, MTOR, MYG1, NCK1, NCKIPSD, NCSTN, NIPSNAP1, NLK, NMNAT2, NOMO2, NOXO1, OSBP, OSBPL2, OXR1, PCGF2, PDCD4, PHACTR1, PKP2, PLD3, PPP3CB, PRMT2, PRRT3, RAB5B, RANBP6, RBM4, RFX7, RGCC, RIOX1, RPP25L, RPRM, RPS9, S100A10, S100A11, SBDS, SEC14L1, SENP2, SEPHS2, SERP1, SHISA5, SINHCAF, SIPA1L2, SKIC2, SLC29A2, SLC39A1, SLC39A11, SLC49A4, SORCS1, SP3, SPATS2L, SPINT2, SPOCK2, SPTAN1, SRPRB, ST14, STK4, SULT1A4, SUMF2, TCEAL3, TIMM10, TM4SF1, TMED7, TMEM14C, TNFRSF19, TSC1, TSC22D3, TSPAN3, TXNIP, UBAP2L, UBQLN4, UFSP2, UGP2, UPRT, USO1, WBP1, YBX1, YIPF1, ZFAND2B, ZHX2, ZNF277, ZNF358, ZNF410, ZNG1A, ZNG1E
Column: pone.0036054.s011.xlsx-overlap_PBX1_ChIP_siRNA-Unnamed_5
Caption: transcriptome identified 195 genes that were potential PBX1 direct target genes (Fig. 3A and **Table S5**)  Genes identified by intersecting PBX1 ChIP-chip and transcriptome datasets. (XLSX)  Click here for additional data file

Genes (183): ABCG1, ABHD14A, ADSS2, AIFM1, ALG8, AP3M2, APLP2, APPL1, AR, ARHGDIA, ARL16, ARPC2, ARSD, ATP11B, ATP6AP1, ATP9A, BCL2L1, BCL6, BMF, BOLA2, BTF3L4, CAPZB, CD46, CDKN1A, CDRT4, CEP44, CERK, CHMP4C, CHST2, CIAO1, CMAS, CNOT3, CNTNAP2, COL4A5, COPA, CPNE1, CRYZL1, DACH1, DCAKD, DIABLO, DMAC2L, DMC1, DSTYK, DUSP12, DUSP23, DYNLT1, ECE2, EEF2KMT, EID2, EIF2A, EIF4A1, EPM2AIP1, EVA1A, EVI5L, F11R, FABP5, FAM120AOS, FAM181A, FHDC1, FHL3, FOXA1, FOXO3, FYN, FZD2, GARRE1, GNPNAT1, GPR37, GPT2, H2AJ, HABP4, HERPUD1, HGS, HNRNPAB, HNRNPUL1, HSPA5, IDS, IGSF3, IP6K1, IVNS1ABP, JOSD1, JTB, JUP, KHDRBS3, KLF13, KLF5, LAGE3, LAMC2, LAMTOR2, LGMN, LGR4, LHPP, LRSAM1, LYPLA1, MEOX1, MGAT2, MOB4, MRPL55, MRPS5, MTOR, NCK1, NCKIPSD, NCSTN, NIPSNAP1, NLK, NMNAT2, NOMO2, NOXO1, OSBP, OSBPL2, OXR1, PCGF2, PDCD4, PHACTR1, PKP2, PLD3, PNPLA8, PPP3CB, PRMT2, PRRT3, RAB5B, RAB7A, RANBP6, RBM4, RETREG1, RFX7, RPRM, RPS9, S100A10, S100A11, SBDS, SEC14L1, SENP2, SEPHS2, SERP1, SHISA5, SINHCAF, SIPA1L2, SKIC2, SLC25A42, SLC29A2, SLC39A1, SLC39A11, SLC49A4, SORCS1, SP3, SPATS2L, SPECC1L, SPINT2, SPOCK2, SPTAN1, SRPRB, SRRD, ST14, STK4, SULT1A4, SUMF2, TCEAL3, TIMM10, TM4SF1, TMED7, TMEM14C, TNFRSF19, TSC1, TSC22D3, TSPAN3, TXNIP, UBAP2L, UBQLN4, UFSP2, UGP2, UPRT, USO1, WBP1, WDR11, YBX1, YIPF1, ZFAND2B, ZHX2, ZNF277, ZNF358, ZNF410, ZNG1A, ZNG1E
Column: pone.0036054.s011.xlsx-overlap_PBX1_ChIP_siRNA-Unnamed_6

Paper: PMC3342315
